Paper: PMC11112261
Source: Rummagene, which extracts columns of genes from supplementary tables. Genes are given as human symbols even where the study used another organism, and not in the table's order.

Column: v319.xml-Table_1-Human_NLR
Genes (19): NLRP1, NLRP9, NLRP8, NLRC4, NLRP4, NLRP14, NLRC3, NLRP3, NAIP, NLRP12, NLRP7, NLRP10, NLRP2, NLRP5, NLRP13, NLRP11, CIITA, NLRX1, NLRP6
